Gene lists read by software from the paper's tables and supplementary files (Rummagene). Names were converted to human gene symbols, whatever the organism studied; row order is not kept.

Genes (21): CNGB3, CNGA2, RHO, SAG, CNGA1, CNGB1, GNGT1, PER1, GNB1L, GNB3, CNGA3, GNAZ, PER3, GNB2, GRK1, GNGT2, WNT5A, GNB1, GNB4, FZD2, GNAT2
Column: 40064_2013_Article_777.pdf-2-Unnamed_0

Paper: PMC3967736
